Gene lists read by software from the paper's tables and supplementary files (Rummagene). Names were converted to human gene symbols, whatever the organism studied; row order is not kept.

Genes (7): CD163, CD63, CD68, GFAP, SLC1A2, SLC1A3, VIM
Column: brainsci-14-00331.nxml-Table_1-Proteins

Paper: PMC11048111
